Paper: PMC6441637
Gene lists read by software from the paper's tables and supplementary files (Rummagene). Names were converted to human gene symbols, whatever the organism studied; row order is not kept.

Column: JCTH-7-086.nxml--Hepatic_transporter
Caption: in hepatic exposure to cytotoxic effects of BAs in susceptible individuals,1,28 as presented in **Table 1**  List of the most important hepatic transporters, their locations, functions and drugs that act as their inhibitorsBSEPMDR3MRP2MDR1BCRPMRP3MRP4NTCPOATPs
Genes (6): ABCB4, SLC10A1, ABCG2, ABCC3, ABCB11, ABCC4
